Paper: PMC12777890
Gene lists read by software from the paper's tables and supplementary files (Rummagene). Names were converted to human gene symbols, whatever the organism studied; row order is not kept.

Column: TEMI_A_2602311_SM9046.docx-0-Gene_name
Genes (71): OR2T12, HSPA6, GLYATL1, DNAI1, CDH17, SLC13A1, CLEC12B, IL33R, KRT2, C5, POTEA, NME9, KRT20, NME5, MMP7, GPR20, FGB, DEPTOR, ANKS4B, BCAS1, SMIM11, SERPINB2, CFAP65, CCL20, OR8B2, CYP7B1, VANGL2, GPR50, STMN4, ALDH3A1, TM4SF20, VSTM4, GALNT13, FGA, KRT4, ZBED2, HABP2, DHRS2, SPDEF, GPX2, VCAM1, EGR2, CSF3, H1-3, CD96, H2AC14, BLNK, ADRA1B, CDX1, CLDN2, LIAT1, HECW1, H1-1, OR51L1, SLC34A1, H2AC20, FRMD1, STS, DUSP2, H3C11, H2BC18, C7orf57, LRRC3B, TNS4, GAL3ST1, CASR, AQP12A, WDR93, SPATA17, MMP1, OR5AN1
